Paper: PMC12117711
Source: Rummagene, which extracts columns of genes from supplementary tables. Genes are given as human symbols even where the study used another organism, and not in the table's order.

Column: SC-016-D5SC01371B-s002.xlsx-Table_S8_Proteins_S_vs_DMSO-symbol; SC-016-D5SC01371B-s002.xlsx-Table_S9_Proteins_R_vs_DMSO-symbol; SC-016-D5SC01371B-s002.xlsx-TableS10_Proteins_rac_vs_DMSO-symbol
Genes (1578): XAB2, ACTN2, REEP5, ATAD3A, CACYBP, RAB11B, NOP56, YTHDF2, NUDT21, EIF4G2, RPS19, SDAD1, SSB, GATAD2A, UBA1, TECR, TMSB4X, SUMO1, CTSG, BUB3, MYO1F, NPM1, GRSF1, RPS15, LMNB2, DTYMK, H2AC21, CPOX, GTF2F2, SUMO3, PABPC4, RCC2, CHORDC1, PAPOLA, CMPK1, WDR74, UBE2N, MEF2D, GNL3, ACAP2, RPL36, LONP1, GRK2, SRP68, NME1, NDUFB3, RPS14, PDS5B, ARPC4, POLR2E, GEMIN5, FERMT3, PSMD6, DUS3L, TRIM25, ARID1A, RTCB, SATB1, PRKCSH, ERLIN1, BZW1, RPL26, CTPS1, PFKL, PRDX6, SMCHD1, ANXA6, LUC7L2, SAR1A, SMARCE1, SEPTIN2, WBP11, DEK, RUVBL2, HPRT1, MPHOSPH10, PRPF6, BZW2, CHMP4A, CORO7, KPNB1, VPS26A, UBE2L3, BAX, BRI3BP, CSNK2B, NDUFS2, RPS27L, FDFT1, GRWD1, PSPH, SRP72, BYSL, MTMR6, PRPF3, DES, MEPCE, RIOK1, ADAR, TARDBP, METAP2, DUT, SCAF4, TRIR, XRCC6, SUGT1, RAB5C, HNRNPR, IGF2R, PNO1, PINX1, RACK1, LUC7L, NDUFB10, SART3, CHAMP1, FDPS, GSR, SMC3, PSPC1, NAT10, ACP1, ATP1A1, RPS21, STT3A, CDC37, FKBP3, MAT2A, CORO1A, TYMS, SF1, ACIN1, RPS27A, TXNDC17, PCNA, BRIX1, SF3B2, TTC1, DDRGK1, CELF2, ZYX, RBM14, RPL32, TPM3, PPAN, DBI, RAB1B, MAPK1, CCT4, SNX5, MCM5, CSTF3, HNRNPD, GLUD1, NUCB2, VDAC3, HSD17B11, RANBP1, ACAT1, NUDT1, STX7, RPL36A, KHDRBS1, RSL1D1, CSK, STAU2, BRD4, CDK1, ATXN10, ARHGAP15, CBX1, CAPN1, RBM27, MYO1G, SF3A3, SSR4, HCLS1, UBE2I, YWHAZ, PSMA7, LDHA, EEF1D, LBR, RPL35A, CPSF6, CS, EVL, KIF11, DNAJC8, ECHDC1, DDX17, TP53RK, UBE2T, BTF3L4, H1-2, CEBPZ, AHCTF1, TTLL12, ICAM1, PHF5A, CSTB, ITGB2, CAPRIN1, ACBD3, COX7C, RBM42, TES, NAA50, SDHB, RCC1, HMGN2, FLNA, PSMB4, SEPTIN6, ARHGAP45, SMARCA2, ILKAP, PLPPR3, ARHGDIB, UBE2M, ZC3H11A, IQGAP2, PSMA6, CYRIB, CNDP2, PSMB5, KPNA3, RPL3, CLPX, ENO3, MARS1, PRDX4, SEC22B, EIF3G, HNRNPUL1, DCTN2, LSM2, SMS, ARHGAP1, NUP50, COX4I1, CTSB, SUCLA2, PDHB, RBM26, QARS1, ARPP19, EIF5, NUFIP2, GTF2F1, GLYR1, DARS2, RPL12, SLK, PFDN2, MDN1, ACADVL, SEC24C, YARS1, CROCC2, TUBB, RRM1, PSMA3, RPL34, TCERG1, URB1, VTA1, SLC25A11, NUP160, GORASP2, BOD1L1, GFM1, RBM12, IARS2, LSS, DACH1, ZNF706, RPS23, TIMM44, USP5, SEC61A1, POLDIP2, POLR1C, SF3B6, RNASET2, SEC23B, SF3B3, RPS28, LGALS1, PSAT1, PPIH, EIF2A, YBX1, ATP2B1, PPP4R2, PPIL1, WDR82, RPL13A, GHITM, SLC25A6, DNAJC7, PHGDH, CCT8, CNP, EIF3J, PPP2R1A, DOCK2, TCEA1, USO1, RPL27A, MTHFD1L, PSME2, U2AF2, SCD, DDX46, ABCF2, MAPRE1, RPL9, MYO6, WASF2, XPNPEP1, SKP1, TMED2, TFRC, NDUFA6, S100A6, ABCF1, CD2AP, TSNAX, ATP5PO, PGAM1, RTRAF, RPL29, LUC7L3, EIF2S3, OXCT1, MTCH2, ALDOA, ARHGEF2, AIMP2, HSPA8, ATAD3B, XRCC5, ETF1, CCAR2, ARCN1, SCAF8, NOP58, RBBP7, ARHGEF1, MCMBP, FAM120A, RPL4, ACTR2, SNX6, EIF3L, IDE, RDX, SNRPD2, TXN, S100A11, ELF1, HK2, NUP35, NHP2, PTBP1, PPP1CC, ARL6IP5, CDC5L, CIAPIN1, RBM28, SRSF7, TFAM, SH3GL1, MAP2K1, LRRC59, HSPA1B, MDC1, SEPTIN11, MTHFD1, RPS11, PKM, FKBP4, SAFB2, SF3B4, MICAL1, PAK1IP1, GPI, EXOSC6, CLTC, GPS1, SRPRA, RPA1, ARPC2, SCRIB, RAB5B, VAPA, UBAP2L, CENPV, HM13, DNPH1, CDK12, PYCARD, PLEK, EEF1B2, KPNA2, PSME3IP1, PSMC4, CLIC1, GLS, PSMD14, PLIN3, RAVER1, RBM17, GOT1, SPN, SNU13, LARP1, CHCHD4, SEC63, PMPCA, TSFM, CALM3, HDGFL2, THUMPD1, NUCKS1, CYC1, NCLN, ANXA5, SLC16A1, AHSA1, CLTA, CHMP2A, UBE2V2, CPSF7, TMED10, DLAT, SMARCC1, BOP1, STXBP2, FARSA, ATP5F1D, PDCD4, RAB8A, ACSL1, MYBBP1A, TBL3, PRPF40A, RAB35, ATP13A1, HADH, PPA2, UCHL3, ILF2, NOM1, SYNCRIP, CDV3, MTDH, EPB41L3, RAB5A, SF3B5, RPS6, ADK, TSN, G6PD, RAP1GDS1, CKS1B, DNAJA2, NDUFS1, DIP2B, EIF4G1, PREP, CHD3, RAC1, TIPRL, ATP5F1B, RPL27, SFSWAP, EIF2S2, ACTN4, CPSF1, HSP90AA1, ARFGAP2, ADSS2, COXFA4, PSMC5, RPS18, CHCHD3, LIG1, TOMM22, TPD52, DHX16, DDX5, NUP54, H1-5, COX7A2, PAK2, IGF2BP2, CHD1L, PLA2G4A, CKAP2, PSMA2, DDX18, COPG2, SAP18, LDHB, VPS18, ARPC1B, EMC7, DEF6, BPNT1, USP36, DIDO1, HNRNPH1, PRPF19, DHX15, ACAD9, SEPTIN7, MDH1, NARS2, H3C15, NCAPD2, EIF3F, MKI67, WDR12, DCPS, EIF4A2, KEAP1, RPS27, NOLC1, ADSL, FASN, PSME3, ESYT2, PMPCB, HNRNPAB, RPS10, RPSA, EIF3A, BTK, DYNC1H1, METAP1, PPP3CA, MDH2, TOR1AIP1, AP2M1, CSE1L, NSUN2, PHPT1, PFN1, YWHAB, PSMD4, DARS1, DYNC1I2, EZR, CEP170, NCOA5, NAPA, SSR1, SGTA, SRRM1, GBE1, DDX42, HNRNPK, NUCLEOLIN, IPO4, POR, RBM39, HNRNPC, ZC3H4, DNAJB11, ECH1, DIAPH1, ZNF207, GAPDH, KDM1A, RPS17, CNBP, MCM3, ABCE1, WDR36, CPNE1, DSTN, ETFB, HSPB1, PCM1, TOMM40, GSPT1, UQCRFS1, ELOB, NMD3, CAB39, RPN2, JPT2, BIN2, TAOK3, UBA6, IPO7, GTPBP4, CLASP2, XRCC1, NUDT5, RANBP2, HSPA14, ARPC5L, ADH5, SRSF6, COMT, PARK7, CCT6A, PRPF8, CIAO2B, HEATR1, LRRFIP1, HNRNPF, UHRF2, SAFB, RPS26, SRRM2, CAT, MTPN, SQOR, MBNL1, SUPT16H, ABCB10, SRSF5, LARS1, MARCKSL1, C1QBP, PCMT1, LETM1, MRPS27, MCM6, B2M, SRPK1, FLII, HNRNPUL2, RPL22, PGD, PDIA4, SPTAN1, OTUB1, CRKL, RAP2B, DDX6, TXNRD1, PHB1, PGLS, ACSL3, CBX3, H4C1, CHD4, HYOU1, ATP6V1A, IMMT, ATXN2, DPP3, PSMB10, WDR26, SND1, THRAP3, RAD21, NUP88, MAP1S, HSD17B10, CTR9, RAB18, NNT, TAGLN2, DDX39B, CLINT1, MAPRE2, MBD3, HMGB2, YAF2, RRP15, EIF3K, PRPS2, RPS20, ASH2L, IRF2BP2, VDAC1, TPR, TAF15, RNASEH2B, FUBP3, DIS3, AKR7A2, NONO, BANF1, PSMC2, TXNDC5, RPS4Y1, RPS3A, HUWE1, PSMD1, CDKN2AIP, ANXA7, ATP5MF, TNPO2, ALDH18A1, ACADM, RBBP4, EEF2, PSMB7, SLC16A3, GOLGA3, PSME1, PDAP1, ACSL4, SEC31A, LMAN1, HCFC1, AKR1B1, AKR1A1, TLN1, DCTN1, SMARCA4, NCAPH, SNX3, TXNL1, SH3BGRL3, UTP20, DNPEP, PCBP1, ARPC3, IDH2, RRP1B, FKBP8, TMX3, ASF1A, POLR1G, TUBB4A, SMU1, DNAJB12, CLASP1, HNRNPDL, ALDH1L2, DNMT1, STOM, DDX24, OSBP, STING1, NDRG3, HP1BP3, TALDO1, NSF, PFKP, MIF, ANP32B, RNH1, PDIA3, TIMM21, U2AF1, RPL17, SLC25A5, SRSF2, GANAB, PSMA5, CNPY3, RPL30, SNRPD3, ERP44, HMGA1, RSU1, DAD1, RRP1, CCAR1, RNASEH2A, MAD1L1, TUBA4A, WDR46, TPI1, RPL18, TRAM1, OLA1, TPT1, CBFB, HDGF, DAZAP1, IGF2BP3, RBMX, NUP153, NAA10, PRDX3, ASNS, SNAP23, NOC2L, GALNT2, LMAN2, CDK6, DNAJB1, PTMA, ATP5F1C, PSMD12, RAB10, SHMT2, FKBP5, CAPG, CALR, SEC23IP, LAP3, DDOST, APEH, TMPO, CCT2, ACAT2, DOCK8, TOP2B, YWHAQ, NDUFA10, ARHGDIA, ARFGEF1, RRS1, SUMO2, MRPS5, HNRNPU, PRRC2C, PSMD3, ACTN1, CYCS, CORO1B, RPS16, ARRB1, FHOD1, HSPH1, RNPS1, UBQLN1, RARS1, ATAD2, SZRD1, CAPNS1, HNRNPA2B1, USP15, KIF2C, EEF1G, OGFR, MRPL58, TRA2A, RHOG, PPP3CB, CES1, PGK1, CDC42, PGM1, LAMP1, PUM3, OSBPL8, DNAJC9, DHX30, ERP29, TCOF1, SH3BGRL, GLO1, BLVRB, NDUFA9, PCBP2, RBM3, RPS9, CD44, WBP2, ILF3, COLGALT1, NVL, DDB1, RAD50, RPL28, RAB44, CARS1, PCLAF, IDH3A, PDXK, CSRP1, PTDSS1, CRNKL1, RANGAP1, GOT2, PGM3, COPG1, UNC45A, EIF2B1, IARS1, ACTL6A, SUPT5H, USP14, SDHA, C8orf33, PUF60, MTHFD2, UTP4, PSMD2, RBM34, MCM2, NCAPG, NOL6, ANXA1, NUDC, HSPA4L, NUP133, SERPINB1, SUB1, DDX27, NASP, PPIA, NHERF1, SUPV3L1, PEBP1, PAICS, SLIRP, PRPS1, SEC61B, CYB5B, DDX54, MTA2, CCT3, FBL, DPYSL2, DLD, DHX36, MAP4, CAPZB, BCAP31, ARHGAP9, COX6B1, CCNK, STIP1, GFUS, IMPDH1, ATIC, UBR4, GSTO1, RPL24, WIZ, PPP5C, ELMO1, MCM4, BAZ1A, GSTK1, G3BP2, BMS1, PSMB8, PRDX2, BCCIP, HNRNPL, CFL1, FIP1L1, XPO5, VCP, RAB27A, MACROH2A1, TMED4, DHFR, POLD1, DBNL, DCK, ARGLU1, EFHD2, GLRX3, VCL, RPA2, SRSF10, PRPF31, RAB1A, RPLP0, THOC2, DECR1, ATP6V1B2, DNM1L, FH, NOL8, KIF5B, FLNB, EIF4H, CELF1, RRBP1, RPL37, RBM25, RPL18A, SRSF4, PABPC1, CLNS1A, HMGB3, ESD, SNRPA1, GRPEL1, RHOA, VDAC2, SLC29A1, MLEC, STK10, POLR1E, PCK2, EDF1, PRPF4, ACTBL2, LYAR, NAP1L4, COPB1, STRAP, RANBP3, CHLSN, GSTP1, NUP107, ZNF638, RPS6KA1, PNP, DKC1, TMEM109, HNRNPH3, SFPQ, DHX9, VAMP8, PRKCD, TSLIG3B, SRSF1, RPL21, RPL8, STOML2, NUMA1, XPOT, EIF5B, MYDGF, TIAL1, PRDX5, EPRS1, UFL1, MYH9, RCSD1, RPL5, PQBP1, ENOPH1, WARS1, PABPN1, CTSC, ABRAXAS2, TUBB6, CKAP5, COX5B, SCP2, SLTM, TOP2A, DDX1, HBS1L, GATAD2B, PYGB, RFC4, PUS1, GARS1, TUBB4B, RPLP2, H2AX, ASS1, ELAVL1, RNF214, IKZF1, PPIB, CAND1, GRB2, TNPO3, HNRNPA3, NUP155, PPA1, PIK3AP1, ZC3H15, CNN2, NUP205, ETFA, VPS29, HSP90B1, UMPS, PSMA1, TOMM70, U2SURP, SRP14, IQGAP1, STAG2, YWHAH, ANXA11, YTHDF3, HNRNPA1, LEMD3, HYPK, SLC25A3, COPA, CTBP2, PPP1R27, NUP93, SRPRB, STAT3, BAG2, SLC3A2, EIF4A1, NOP14, APMAP, TRMT1, SNX2, DBN1, RBM8A, CCT7, TFG, ECHS1, EML4, PYCR1, AIFM1, WDR3, RPL23A, ME2, UGP2, NSDHL, TGOLN2, ARFIP1, RPL6, KLC1, PGM2, RAN, PPP4R3A, PPP6R1, ELOC, FUBP1, APBB1IP, RNPEP, RPL35, GSK3B, PRMT5, UQCRC1, RPS25, NIBAN1, GALK1, COPB2, DDX21, WAS, RPS2, RUVBL1, TUBA8, UBE2K, ELANE, ENO1, SNRPC, PES1, MRPL1, PARP1, SIN3A, EPB41L2, THUMPD3, CCT5, AP3D1, RPS3, MTREX, SCAF11, SARS1, GNAI2, TNPO1, GNB4, STT3B, CUL3, AHNAK, NSFL1C, RPF2, PDLIM1, SMC2, LSM8, LRPPRC, RRP7A, CANX, PSMD13, EIF4G3, HLA-B, SNW1, TRA2B, CEBPA, ZCCHC8, CAPZA1, ANP32A, RPS4X, ZC3HAV1, LMNB1, UTP14A, DTD1, TPM4, SUCLG1, WDR43, EEF1E1, SMC1A, RPL19, HAT1, CUL2, PCNP, USP7, SRRT, BSG, RBM4, TMEM33, BAG6, PSMA4, RPS7, FXR1, SMARCA5, NOSIP, AHCY, RPL7, LMNA, H1-3, SON, RAB14, MSN, BCLAF1, RIF1, DNTTIP2, UBE2E1, OCIAD1, AP1M1, CSDE1, EIF6, CCDC124, RPL10, ATP1B3, TKT, AP2A1, TPD52L2, PPIF, ANKRD17, NAA15, DDX19A, ZFR, APEX1, ALDH9A1, TLN2, PYGL, DDX39A, ERLIN2, ERO1A, TOE1, GYG1, CBX5, EIF3B, UBA2, RPL23, HSPA4, HDLBP, COPZ1, EIF5A, SMARCC2, RAE1, SP1, GMFG, ARMC6, UBE2V1, LASP1, P4HB, MCM7, KHSRP, IPO9, MMS19, PSMD11, FLNC, H3-3A, ACO2, SNRNP200, APRT, FEN1, CCDC86, ALYREF, PACSIN2, VAT1L, M6PR, TIMM50, HSPD1, AFG3L2, PSIP1, DHX37, GPKOW, RPS8, RRP9, VPS35, SFXN1, MATR3, SEH1L, HSPA5, TXLNA, FARSB, DPF2, FUS, MORF4L1, LYN, DDT, RPAP3, CLIC4, SBNO1, VAPB, DNAJC17, EXOSC10, SNRPA, DRG1, RAD23B, RPL31, SNRPE, RAB8B, ZRANB2, PRDX1, GCN1, PNN, DDX10, PRMT1, FTSJ3, PSMC6, NIFK, HTATSF1, ALDOC, RPS15A, IGF2BP1, WDR1, VARS1, WNK1, HMGN4, AGPS, RAC2, CIRBP, RPL37A, SPART, MCCC2, SARNP, PSMB2, ERH, YWHAG, ESYT1, SNRNP70, GNAI3, PHB2, NCOR1, UTP18, NDUFB4, GIGYF2, RPL11, SARS2, IDH1, SSRP1, SNRPB2, HNRNPH2, ANXA4, RRM2, COX5A, TOP1, ALDH16A1, GGCT, NME2, DDX3X, PITPNB, CAD, HMGN1, EGLN1, PDCD5, BID, SERBP1, PLRG1, RPN1, MPG, ARPC5, UNC93B1, ATP5F1A, TUBA1C, DCTPP1, RPS13, RPL14, PGAM5, USP10, TIA1, TCP1, KARS1, PSMB1, PLAA, ATXN2L, EWSR1, TRIM28, HDAC1, RAD23A, RB1, UQCRQ, TMX1, GDI2, NARS1, RPL36AL, CNPY2, PSMC1, RPS12, LACTB2, RTN4, PAFAH1B1, PTPN11, PPID, SRSF3, RAB3GAP2, GOPC, NDUFA13, SET, PRRC2A, IMPDH2, TWF2, G3BP1, TRAP1, PPM1G, DNAJC3, RECQL, AP1B1, TPP1, PHF6, EIF4E, NMT1, DNAJA1, EIF4A3, CAP1, SNRNP40, GEMIN4, ACTR1A, EIF3I, ACTR3, NUTF2, EFTUD2, TRMT10C, CHD1, PTPN6, PRKCB, PRKDC, EBNA1BP2, SUCLG2, SF3B1, TMX2, ATP5PB, SPTBN1, UHRF1, RPL13, COPS4, UBTF, EMG1, TBC1D15, SEPTIN9, UCHL5, POLR2H, RPL7A, RFC3, TARS1, KLF16, GMPS, UQCRC2, NDUFS3, UPF1, SAE1, PTPRC, TBCA, GTF2I, ENSA, RRP12, FASTKD4, AIMP1, HARS1, CPT1A, EEF1A1, ATP5PD, AK2, SART1, PDIA6, COTL1, VBP1, RPS5, SRP9, PA2G4, NOC3L, PSMD8, PFAS, HSD17B4, WAPL, SEC13, EIF3D, FSCN1, SEC23A, MAT2B, MT-CO2, MRPS18B, BTF3, HMGN5, SF3A1, NUP98, KTN1, CNOT1, POLR2B, OXSR1, EIF3H, SMC4, GSS, CFAP20, PRKAR2A, HMGB1, HSPE1, ANP32E, MRTO4, DNM2, HSP90AB1, ARF4, PWP2, UQCRB, SSBP1, GFPT1, RALY, PDCD11, HADHB, DYNLL1, THOP1, TPP2, RPS24, API5, PSMD7, YWHAE, EIF4B, ZC3H14, PTGES3, STAU1, HINT1, EIF2S1, EIF3E, NAP1L1, PDS5A, GART, PSMC3, XPO1, NOP2, PDCD6IP, NANS, CLUH, DIABLO, MRPL24, RAB13, HADHA, RPL15, SF3A2, AARS1, ACLY, RNMT, H1-4, SOD1, PPP1R10, ZC3H18, SCARB1, RPL10A, SLC1A5, AIP, ANXA2, KIF15, MYL6, TRIP12, HNRNPA0, GPATCH4, NAE1, HDAC2, ATP2A2, STMN1, TUFM, NDUFB11, PNPT1, DYNC1LI1, TBCB, SRSF9, MRPS31, IPO5, TXNDC12, YBX3, LCP1, PDHA1, WDR75, ZMPSTE24, SATB2, DAP, HSPA9, ELAC2, RBM15, CORO1C, RAB7A, WDR33, ATP5F1E, NDUFS4
